Gene lists read by software from the paper's tables and supplementary files (Rummagene). Names were converted to human gene symbols, whatever the organism studied; row order is not kept.

Genes (17): EDN1 MAP3K7CL MYH15 PCDH9 PCDHGA1 PCDHGA12 PCDHGA2 PCDHGA3 PCDHGA5 PCDHGA6 PCDHGA7 PCDHGA8 PCDHGC5 PRKCE SMAD9 WNT2B WNT5B
Column: mmc15.csv--genes; mmc15.csv--ensembl
Caption: S15_wnt_erasome.csv

Genes (1395): A2ML1 AARD ABCC8 ABCG1 ABCG4 ABHD12B ABLIM2 ACBD7 ACHE ACOXL ACRBP ACSBG1 ACSL6 ACSM3 ACTA1 ACTC1 ACTL6B ACTN2 ACTN3 ADAM22 ADAMTS16 ADAMTS17 ADAMTS20 ADAMTS8 ADAMTSL2 ADAP1 ADARB2 ADCY1 ADCY2 ADCY5 ADCY8 ADCYAP1R1 ADD2 ADGRB1 ADGRG2 ADGRG5 ADGRL3 ADGRV1 ADM5 ADRA2A ADRA2B ADRA2C AFAP1L2 AFF2 AFP AGBL3 AIF1L AK7 AKAP5 ALKAL2 ALPK3 ALPL AMBP AMH ANK3 ANKRD18A ANKRD24 ANKRD34B ANKS1B ANO1 ANO2 ANO5 ANO7 ANO9 AOC2 AOC3 AP1M2 AP1S3 AP3B2 APELA APLN ARAP2 ARC ARHGAP8 ARHGAP9 ARHGEF16 ARHGEF26 ARHGEF35 ARK2C ARL11 ART5 ASGR1 ASPG ASPNAT ASRGL1 ASTN1 ATCAY ATG9B ATP1A2 ATP1A3 ATP1B2 ATP8A1 ATP8A2 ATRNL1 AURKC B3GALT1 B3GAT1 B3GAT2 B3GNT4 B4GALNT3 B4GALT6 BAIAP2L2 BARX1 BCHE BCL11B BCL6B BEGAIN BEND4 BEND5 BEST2 BEST4 BEX2 BEX5 BHLHA15 BHMT BICDL1 BICDL2 BIK BLACAT1 BMP6 BMP7 BNIPL BRINP1 BRME1 BRSK2 BSN BSPRY BTBD17 C13orf42 C14orf39 C16orf89 C16orf96 C17orf113 C19orf33 C19orf84 C19orf85 C1QL1 C1QTNF4 C1orf116 C1orf210 C1orf94 C2CD4C C2orf15 CA14 CA2 CA7 CA8 CABP1 CACNA1B CACNA1E CACNA1G CACNA1H CACNA1I CACNA2D2 CACNA2D3 CACNB2 CACNB4 CACNG4 CADM2 CADM3 CADPS CALB1 CALB2 CALCB CALCR CALN1 CAMK2N2 CAMKV CAMSAP3 CAPN11 CAPN12 CAPN13 CAPN6 CARD11 CARMIL2 CARMIL3 CASKIN1 CASZ1 CBFA2T3 CBLC CBLN1 CCDC110 CCDC141 CCDC144A CCDC160 CCDC163 CCDC169-SOHLH2 CCDC17 CCDC172 CCDC177 CCDC181 CCDC3 CCDC33 CCDC88C CCDC92B CCKBR CCL26 CCM2L CCND2 CD101 CD200 CD24 CD247 CD74 CDC42BPG CDH1 CDH23 CDH26 CDH3 CDH7 CDH8 CDHR1 CDS1 CECR2 CELF4 CELF5 CENPVL2 CENPVL3 CFAP46 CFAP91 CFAP92 CFAP95 CFP CGN CHD5 CHDH CHGA CHGB CHMP4C CHODL CHP2 CHRM3 CHRNA3 CHRNA7 CHRNA9 CHRNB2 CHRNB4 CHST1 CHST13 CHST4 CHST6 CHST8 CHST9 CIMAP3 CKMT1A CKMT1B CLCN4 CLCNKB CLDN10 CLDN19 CLDN3 CLDN4 CLDN6 CLIC6 CLMN CLTRN CMTM8 CNFN CNKSR1 CNKSR2 CNMD CNR1 CNTFR CNTN1 CNTN2 CNTN4 CNTNAP2 CNTNAP3 CNTNAP3B COBL COCH COL22A1 COL23A1 COL25A1 COL26A1 COL2A1 COL9A1 COL9A3 COX6B2 CPE CPLX2 CPNE4 CPNE9 CPVL CR2 CRABP1 CRACD CRACR2B CRB2 CRB3 CRIP3 CRIPTO CRIPTO3 CRISPLD1 CRLF1 CRYBB1 CRYBG2 CRYM CSPG5 CTNNA2 CTNND2 CTRL CTSV CUX2 CX3CL1 CXADR CXXC4 CYP11A1 CYP26A1 CYP2B6 CYP2J2 CYP4X1 CYRIA CYTL1 CYYR1 DACH2 DAZL DCHS2 DCLK3 DCX DDX25 DENND1C DEPDC4 DEPTOR DERL3 DES DGAT2 DGKB DGKK DHRS2 DIPK1B DISP3 DKKL1 DLEC1 DLEU7 DLG2 DLGAP1 DLGAP2 DLGAP3 DLK1 DLL3 DMRTA1 DNAAF11 DNAAF3 DNAH11 DNAJC12 DNAJC28 DNER DOC2A DOC2B DOCK8 DOK5 DPEP1 DPEP3 DPP10 DPP6 DPPA4 DPYSL5 DRAXIN DRC11 DRC12 DSC2 DSC3 DSG2 DTX1 DUSP9 DYDC2 DYNC1I1 DYSF EAF2 ECEL1 EDA EDARADD EDNRB EFCAB10 EFHC2 EFNA1 EFNA2 EFNA3 EFNA5 EFR3B EGFL6 EGLN3 EIF2S3B EIF4E1B ELAVL2 ELF3 ELMO1 ELOVL7 EMID1 EMILIN3 EMX1 ENHO ENPP4 ENPP5 ENTPD2 ENTREP1 ENTREP2 EPB41L4A EPB41L4B EPCAM EPHA1 EPHA6 EPHA7 EPHA8 EPHB1 EPHX3 EPN3 EPPK1 ERC2 ERVH48-1 ERVMER34-1 ESPN ESRP1 ESRP2 ESYT3 F11R F12 FA2H FAAH2 FABP6 FABP7 FAM110C FAM124A FAM124B FAM149A FAM169A FAM184A FAM221A FAM241B FAM3B FAM78A FAM78B FBLL1 FBN3 FBP1 FBXL16 FBXO16 FCGBP FEZF1 FGD3 FGD5 FGF11 FGF12 FGF19 FGF8 FGFR2 FGFR3 FGFR4 FHIP1A FHIT FIGNL2 FLT4 FOXA3 FOXB1 FOXD3 FOXH1 FOXI3 FOXJ1 FOXL2 FOXL2NB FOXO6 FREM1 FREM2 FRMD4B FSTL4 FUT1 FUT2 FUT9 FXYD6 FXYD7 FZD9 GABRA1 GABRA5 GABRD GABRG2 GABRP GABRQ GADD45G GAL3ST1 GAL3ST3 GALNT13 GALNT17 GALNT18 GALNT8 GALNT9 GALR1 GAREM1 GARIN1B GARIN5A GASK1A GATM GBX2 GCNT2 GDAP1L1 GDF3 GDPD1 GDPD2 GFRA2 GFY GJA4 GJC3 GLB1L2 GLB1L3 GLDC GLIPR1L1 GLP1R GLS2 GLT1D1 GLYATL1 GNA14 GNG3 GNG4 GOLT1A GPC3 GPLD1 GPM6A GPR137C GPR143 GPR156 GPR160 GPR19 GPR27 GPRC5C GPRIN2 GRB14 GRB7 GREB1 GRHL2 GRHL3 GRIA4 GRIK4 GRIK5 GRIN1 GRIN2B GRM2 GRM3 GRM4 GRM8 GRPR GSG1 GSTM1 GUCA1A GUCY2C HAP1 HAPLN4 HAS3 HBA2 HCN1 HCN4 HES3 HES6 HESX1 HEY2 HEYL HFM1 HHLA1 HID1 HIF3A HLA-DMB HLA-DOA HLA-DRA HNF4G HOOK1 HPCAL4 HPDL HPGD HPN HRC HRH2 HRH3 HRK HS3ST2 HS3ST5 HS6ST2 HS6ST3 HSD11B2 HSD17B6 HSH2D HSPA12B HTR1D HTR2C HTR3A HTR7 HUNK HYAL1 ICA1 IDO1 IFNLR1 IGDCC3 IGFBPL1 IGFLR1 IGLON5 IGSF1 IGSF10 IGSF11 IGSF3 IGSF5 IGSF9 IGSF9B IL12RB2 IL20RA ILDR1 INAVA IQANK1 IQGAP2 IQSEC3 IRF4 IRF6 IRS4 IRX1 IRX4 ITGA2B ITGA9 ITLN2 ITM2A JAKMIP1 JAKMIP2 JPH1 JPH3 JPH4 JSRP1 KANK3 KBTBD11 KCND2 KCNE3 KCNE5 KCNF1 KCNG3 KCNH2 KCNH6 KCNH8 KCNJ11 KCNJ12 KCNJ6 KCNK10 KCNK12 KCNK5 KCNN1 KCNN3 KCNQ1 KCNQ2 KCNQ3 KCNQ4 KCNS1 KCP KCTD8 KDF1 KDM4D KDR KEL KHDRBS2 KIAA0319 KIAA1671 KIF12 KIF1A KIF21B KIF26A KIF5C KIRREL2 KLC3 KLHDC7A KLHDC8A KLHDC9 KLHL4 KLK1 KLK10 KLK13 KLK7 KLKB1 KLRG1 KLRG2 KREMEN2 KRTCAP3 KSR2 L1TD1 L3MBTL4 LAD1 LAG3 LAMC3 LARGE2 LCK LCN10 LCP1 LCTL LDHD LDLRAD4 LEFTY1 LEFTY2 LGI2 LGI4 LHFPL4 LHX6 LIN28A LIN28B LINGO1 LINGO2 LIPT2 LMO3 LMTK1 LNX1 LOC102724159 LOC102724428 LOC124903372 LOC400499 LPAR4 LPL LRAT LRFN1 LRGUK LRP2 LRRC3 LRRC4 LRRC8B LRRN1 LRRN2 LRRTM4 LUZP2 M1AP MACC1 MAGEL2 MAL2 MAOB MAP1LC3C MAP3K21 MAP4K1 MAP7D2 MAPK15 MAPK4 MARVELD2 MARVELD3 MAST1 MAT1A MATK MATN4 MCF2L MCF2L2 MDFI MDH1B MED12L MEGF10 MEGF11 MERTK METTL27 MFAP3L MGAT3 MGAT4A MGAT4C MLXIPL MMP25 MMP9 MOB3B MPP7 MPPED2 MPZ MPZL2 MPZL3 MRAP2 MRO MSI1 MST1R MT1F MT1G MT1H MTMR7 MTMR8 MUC16 MUC3A MUC4 MYB MYBPC2 MYCL MYCN MYH2 MYL7 MYMX MYO18B MYO3A MYO5B MYO5C MYO7A MYOZ3 MYRFL MYT1 NAALAD2 NALF2 NANOG NANOGP8 NANOS1 NAP1L2 NAP1L3 NCAM1 NCAN NCCRP1 NDRG2 NEB NEBL NECAB2 NEFL NELL2 NFIB NGEF NHLH2 NKAIN1 NKAIN4 NKD1 NKX1-2 NLGN3 NLRP12 NMRK2 NMU NODAL NOS1 NOS2 NOS3 NOVA1 NOVA2 NPAS4 NPHS1 NPR1 NPTX2 NPW NPY1R NPY5R NR3C2 NR5A2 NRARP NRCAM NRG3 NRK NRN1L NRTN NRXN1 NRXN2 NRXN3 NSG1 NSUN7 NT5M NTRK3 NTS NUDT10 NUP210 NUP62CL NUTM1 NXPH3 ODAD3 OGDHL OLFM1 ONECUT2 OPRD1 OPTC OR52A1 OTOG OTUD7A OVOL1 OVOL2 OXER1 P2RX2 P2RY1 PACSIN1 PADI2 PADI3 PAH PAIP2B PAK3 PALD1 PAQR9 PARD6A PARD6B PARM1 PCDH1 PCDH11X PCDH19 PCDH8 PCDHA10 PCDHA11 PCDHA12 PCDHA2 PCDHA4 PCDHA7 PCDHAC1 PCDHAC2 PCDHB12 PCDHB13 PCDHB15 PCDHB16 PCDHB4 PCDHB5 PCDHB9 PCLO PCOLCE2 PCSK1 PCSK1N PCSK2 PCYT1B PDCD1 PDE2A PDE4C PDE6B PDE6G PDE9A PDGFB PDLIM3 PDPN PDZD2 PDZD4 PEX5L PGAM2 PGBD5 PHF21B PIEZO2 PIK3AP1 PIK3R5 PINLYP PIP5K1B PIPOX PIWIL2 PKIB PKNOX2 PKP2 PLA2G3 PLA2G7 PLAAT1 PLAAT5 PLBD1 PLCB2 PLCG2 PLCH1 PLD5 PLEKHA7 PLEKHB1 PLEKHG6 PLEKHH1 PLP1 PLPPR3 PLPPR5 PLXDC2 PLXNA4 PMEL PNCK PNMA3 PNMA8C PNMT PNPLA5 POU2AF3 POU2F3 POU3F1 POU5F1B PPARGC1B PPM1E PPM1J PPP1R14A PPP1R16B PPP1R1A PPP1R1B PPP1R1C PPP1R9A PPP2R2B PPP2R2C PPP4R4 PRDM14 PREX2 PRIMA1 PRKCB PRKCG PRKCH PRKCQ PRLR PRMT8 PRODH PROKR1 PROM1 PROM2 PRR15 PRR36 PRR5-ARHGAP8 PRRG2 PRRG3 PRRG4 PRSS16 PRSS8 PTAFR PTCHD1 PTGES3L PTPN5 PTPN6 PTPRD PTPRN2 PTPRT PTPRZ1 PURG PWWP3B PYGM RAB17 RAB25 RAB37 RAB39A RAB39B RAB3C RADX RAI2 RAMP2 RAP1GAP RAPGEF5 RARRES2 RASAL1 RASD2 RASGEF1A RASGEF1B RASGRP1 RASGRP2 RASGRP4 RASIP1 RASL11B RASSF10 RBFOX3 RBM11 RBP1 RBP7 RBPMS2 RDM1 REM2 REPS2 RETREG1 RGS16 RGS7BP RHBDL3 RHEBL1 RHOH RHOV RHPN1 RIC3 RIMKLA RIMS3 RIMS4 RIPPLY3 RND1 RNF125 RNF43 RORB RPRM RPS6KL1 RRAGD RTBDN RTN1 RUBCNL RUMY4 RUNDC3A RYR1 RYR2 S1PR5 SACK1B SACK1E SACK1F SALL3 SAMD13 SAMSN1 SAPCD1 SATL1 SBK1 SCAND3 SCG3 SCGB3A2 SCN4A SCNN1A SCNN1G SCUBE1 SDK1 SDK2 SEC14L4 SEC14L5 SEC14L6 SELENOV SEMA3E SEMA3G SEMA5B SEMA6B SEPTIN3 SEPTIN4 SERF1A SERPINA5 SERPINB4 SERPINF2 SEZ6 SFN SFRP5 SGSM1 SH2D2A SH2D3A SH2D3C SH3GL3 SHANK2 SHD SHE SHISA2 SHISAL2B SHROOM4 SIX3 SLA SLAIN1 SLC10A4 SLC12A1 SLC12A5 SLC13A5 SLC15A1 SLC15A2 SLC16A10 SLC16A12 SLC16A14 SLC16A9 SLC17A7 SLC18A2 SLC19A3 SLC1A6 SLC22A2 SLC22A3 SLC22A31 SLC24A2 SLC25A18 SLC25A21 SLC25A48 SLC27A2 SLC27A6 SLC2A14 SLC2A4 SLC30A3 SLC34A2 SLC35F1 SLC37A1 SLC44A4 SLC44A5 SLC52A3 SLC5A5 SLC6A11 SLC7A10 SLC7A3 SLC8A2 SLCO4C1 SLCO5A1 SLFN13 SLIT1 SLITRK3 SLITRK4 SLITRK5 SMIM10L2A SMIM10L2B SMIM24 SMPDL3B SNAI3 SNCB SNTG2 SNX10 SOHLH2 SORBS1 SORBS2 SORCS1 SORCS3 SOX10 SOX2 SOX21 SOX3 SOX8 SPIB SPINK5 SPINT1 SPMIP5 SPNS2 SPOCK2 SPSB4 SPTB SPTBN5 SPTSSB SRCIN1 SRRM3 SRRM4 SRSF12 SSC4D SSTR2 ST14 ST6GAL2 ST6GALNAC3 ST6GALNAC5 ST8SIA1 ST8SIA2 STAB1 STAC2 STON2 STOX1 STOX2 STUM STXBP5L SULT1A1 SULT1C2 SULT1C4 SULT4A1 SUSD3 SUSD4 SVOPL SYCE1L SYCP2L SYK SYN2 SYN3 SYNDIG1L SYNE4 SYP SYT12 SYT13 SYT17 SYT2 SYT4 SYT6 SYT9 SYTL1 TAC1 TAC3 TACR3 TACSTD2 TAFA4 TAFA5 TAGLN3 TBC1D30 TBX6 TC2N TCAP TCEAL2 TCERG1L TCF15 TCL1B TDRD12 TDRD5 TENM1 TERT TESC TEX15 TFCP2L1 TFR2 TGFA THBS4 TIAM1 TIE1 TIGD4 TJP3 TLCD3B TLCD4 TLE2 TLL2 TM4SF18 TMC5 TMC6 TMEFF2 TMEM108 TMEM121B TMEM125 TMEM132D TMEM151A TMEM151B TMEM163 TMEM169 TMEM178B TMEM179 TMEM200C TMEM253 TMEM266 TMEM37 TMEM52 TMEM63C TMEM74 TMEM74B TMEM92 TMPRSS2 TMT1B TNFRSF11A TNFRSF8 TNFSF11 TNK1 TNNC1 TNNC2 TNNI3 TNNT2 TOX3 TP73 TPH2 TPPP TRABD2B TRDN TRIL TRIM36 TRIM54 TRIM58 TRIM71 TRIM72 TRIM9 TRIML2 TRPM3 TRPM6 TSGA10 TSPAN12 TSPAN18 TSPAN2 TSPAN33 TSPAN7 TSTD1 TTBK1 TTC22 TTC9 TTLL6 TTYH1 TTYH2 TUBB4A TULP1 TUNAR TVP23A UBXN10 UGT3A1 UGT3A2 UGT8 UNC13A UNC13D UNC5A UNC5C UNC5CL UNC5D UNC79 UPK3B USH1C USH1G USHBP1 USP2 USP43 USP44 UTF1 VAMP8 VANGL2 VASH2 VAV3 VENTX VGF VIL1 VIPR1 VIPR2 VRTN VSIG1 VSNL1 VWA2 VWDE WDR86 WFDC2 WFIKKN1 WIF1 WIPF3 WNK2 WNK3 XK XKR4 XKR7 YBX2 YPEL1 ZBTB8B ZCCHC12 ZDHHC11 ZDHHC15 ZDHHC19 ZDHHC22 ZFP42 ZFP57 ZFR2 ZIC2 ZIC3 ZIC5 ZMAT4 ZNF114 ZNF165 ZNF280B ZNF296 ZNF385B ZNF385C ZNF423 ZNF483 ZNF488 ZNF620 ZNF66 ZNF681 ZNF682 ZNF704 ZNF711 ZNF724 ZNF730 ZNF732 ZNF850 ZNF878 ZNF90 ZSCAN10 ZSCAN31 ZSWIM5
Column: mmc9.csv--ensembl
Caption: S9_activatome.csv

Genes (1394): A2ML1 AARD ABCC8 ABCG1 ABCG4 ABHD12B ABLIM2 ACBD7 ACHE ACOXL ACRBP ACSBG1 ACSL6 ACSM3 ACTA1 ACTC1 ACTL6B ACTN2 ACTN3 ADAM22 ADAMTS16 ADAMTS17 ADAMTS20 ADAMTS8 ADAMTSL2 ADAP1 ADARB2 ADCY1 ADCY2 ADCY5 ADCY8 ADCYAP1R1 ADD2 ADGRB1 ADGRG2 ADGRG5 ADGRL3 ADGRV1 ADM5 ADRA2A ADRA2B ADRA2C AFAP1L2 AFF2 AFP AGBL3 AIF1L AK7 AKAP5 ALKAL2 ALPK3 ALPL AMBP AMH ANK3 ANKRD18A ANKRD24 ANKRD34B ANKS1B ANO1 ANO2 ANO5 ANO7 ANO9 AOC2 AOC3 AP1M2 AP1S3 AP3B2 APELA APLN ARAP2 ARC ARHGAP8 ARHGAP9 ARHGEF16 ARHGEF26 ARHGEF35 ARK2C ARL11 ART5 ASGR1 ASPG ASPNAT ASRGL1 ASTN1 ATCAY ATG9B ATP1A2 ATP1A3 ATP1B2 ATP8A1 ATP8A2 ATRNL1 AURKC B3GALT1 B3GAT1 B3GAT2 B3GNT4 B4GALNT3 B4GALT6 BAIAP2L2 BARX1 BCHE BCL11B BCL6B BEGAIN BEND4 BEND5 BEST2 BEST4 BEX2 BEX5 BHLHA15 BHMT BICDL1 BICDL2 BIK BLACAT1 BMP6 BMP7 BNIPL BRINP1 BRME1 BRSK2 BSN BSPRY BTBD17 C13orf42 C14orf39 C16orf89 C16orf96 C17orf113 C19orf33 C19orf84 C19orf85 C1QL1 C1QTNF4 C1orf116 C1orf210 C1orf94 C2CD4C C2orf15 CA14 CA2 CA7 CA8 CABP1 CACNA1B CACNA1E CACNA1G CACNA1H CACNA1I CACNA2D2 CACNA2D3 CACNB2 CACNB4 CACNG4 CADM2 CADM3 CADPS CALB1 CALB2 CALCB CALCR CALN1 CAMK2N2 CAMKV CAMSAP3 CAPN11 CAPN12 CAPN13 CAPN6 CARD11 CARMIL2 CARMIL3 CASKIN1 CASZ1 CBFA2T3 CBLC CBLN1 CCDC110 CCDC141 CCDC144A CCDC160 CCDC163 CCDC169-SOHLH2 CCDC17 CCDC172 CCDC177 CCDC181 CCDC3 CCDC33 CCDC88C CCKBR CCL26 CCM2L CCND2 CD101 CD200 CD24 CD247 CD74 CDC42BPG CDH1 CDH23 CDH26 CDH3 CDH7 CDH8 CDHR1 CDS1 CECR2 CELF4 CELF5 CENPVL2 CENPVL3 CFAP46 CFAP91 CFAP92 CFAP95 CFP CGN CHD5 CHDH CHGA CHGB CHMP4C CHN2 CHODL CHP2 CHRM3 CHRNA3 CHRNA7 CHRNA9 CHRNB2 CHRNB4 CHST1 CHST13 CHST4 CHST6 CHST8 CHST9 CIMAP3 CKMT1A CKMT1B CLCN4 CLCNKB CLDN10 CLDN19 CLDN3 CLDN4 CLDN6 CLIC6 CLMN CLTRN CMTM8 CNFN CNKSR1 CNKSR2 CNMD CNR1 CNTFR CNTN1 CNTN2 CNTN4 CNTNAP2 CNTNAP3 CNTNAP3B COBL COCH COL22A1 COL23A1 COL25A1 COL26A1 COL2A1 COL9A1 COL9A3 COX6B2 CPE CPLX2 CPNE4 CPNE9 CPVL CR2 CRABP1 CRACD CRACR2B CRB2 CRB3 CRIP3 CRIPTO CRIPTO3 CRISPLD1 CRLF1 CRYBB1 CRYBG2 CRYM CSPG5 CTAGE4 CTNNA2 CTNND2 CTRL CTSV CUX2 CX3CL1 CXADR CXXC4 CYP11A1 CYP26A1 CYP2B6 CYP2J2 CYP4X1 CYRIA CYTL1 CYYR1 DACH2 DAZL DCHS2 DCLK3 DCX DDX25 DENND1C DEPDC4 DEPTOR DERL3 DES DGAT2 DGKB DGKK DHRS2 DIPK1B DISP3 DKKL1 DLEC1 DLEU7 DLG2 DLGAP1 DLGAP2 DLGAP3 DLK1 DLL3 DMRTA1 DNAAF11 DNAAF3 DNAH11 DNAJC12 DNAJC28 DNER DOC2A DOC2B DOCK8 DOK5 DPEP1 DPEP3 DPP10 DPP6 DPPA4 DPYSL5 DRAXIN DRC11 DRC12 DSC2 DSC3 DSG2 DTX1 DUSP9 DYDC2 DYNC1I1 DYSF EAF2 ECEL1 EDA EDARADD EDNRB EFCAB10 EFHC2 EFNA1 EFNA2 EFNA3 EFNA5 EFR3B EGFL6 EGLN3 EIF2S3B EIF4E1B ELAVL2 ELF3 ELMO1 ELOVL7 EMID1 EMILIN3 EMX1 ENHO ENPP4 ENPP5 ENTPD2 ENTREP1 ENTREP2 EPB41L4A EPB41L4B EPCAM EPHA1 EPHA6 EPHA7 EPHA8 EPHB1 EPHX3 EPN3 EPPK1 ERC2 ERVH48-1 ERVMER34-1 ESPN ESRP1 ESRP2 ESYT3 F11R F12 FA2H FAAH2 FABP6 FABP7 FAM110C FAM124A FAM124B FAM149A FAM169A FAM184A FAM221A FAM241B FAM3B FAM78A FAM78B FBLL1 FBN3 FBP1 FBXL16 FBXO16 FCGBP FEZF1 FGD3 FGD5 FGF11 FGF12 FGF19 FGF8 FGFR2 FGFR3 FGFR4 FHIP1A FHIT FIGNL2 FLT4 FOXA3 FOXB1 FOXD3 FOXH1 FOXI3 FOXJ1 FOXL2 FOXL2NB FOXO6 FREM1 FREM2 FRMD4B FSTL4 FUT1 FUT2 FUT9 FXYD6 FXYD7 FZD9 GABRA1 GABRA5 GABRD GABRG2 GABRP GABRQ GADD45G GAL3ST1 GAL3ST3 GALNT13 GALNT17 GALNT18 GALNT8 GALNT9 GALR1 GAREM1 GARIN1B GARIN5A GASK1A GATM GBX2 GCNT2 GDAP1L1 GDF3 GDPD1 GDPD2 GFRA2 GFY GJA4 GJC3 GLB1L2 GLB1L3 GLDC GLIPR1L1 GLP1R GLS2 GLT1D1 GLYATL1 GNA14 GNG3 GNG4 GOLT1A GPC3 GPLD1 GPM6A GPR137C GPR143 GPR156 GPR160 GPR19 GPR27 GPRC5C GPRIN2 GRB14 GRB7 GREB1 GRHL2 GRHL3 GRIA4 GRIK4 GRIK5 GRIN1 GRIN2B GRM2 GRM3 GRM4 GRM8 GRPR GSG1 GSTM1 GUCA1A GUCY2C HAP1 HAPLN4 HAS3 HBA2 HCN1 HCN4 HES3 HES6 HESX1 HEY2 HEYL HFM1 HHLA1 HID1 HIF3A HLA-DMB HLA-DOA HLA-DRA HNF4G HOOK1 HPCAL4 HPDL HPGD HPN HRC HRH2 HRH3 HRK HS3ST2 HS3ST5 HS6ST2 HS6ST3 HSD11B2 HSD17B6 HSH2D HSPA12B HTR1D HTR2C HTR3A HTR7 HUNK HYAL1 ICA1 IDO1 IFNLR1 IGDCC3 IGFBPL1 IGFLR1 IGLON5 IGSF1 IGSF10 IGSF11 IGSF3 IGSF5 IGSF9 IGSF9B IL12RB2 IL20RA ILDR1 INAVA IQANK1 IQGAP2 IQSEC3 IRF4 IRF6 IRS4 IRX1 IRX4 ITGA2B ITGA9 ITLN2 ITM2A JAKMIP1 JAKMIP2 JPH1 JPH3 JPH4 JSRP1 KANK3 KBTBD11 KCND2 KCNE3 KCNE5 KCNF1 KCNG3 KCNH2 KCNH6 KCNH8 KCNJ11 KCNJ12 KCNJ6 KCNK10 KCNK12 KCNK5 KCNN1 KCNN3 KCNQ1 KCNQ2 KCNQ3 KCNQ4 KCNS1 KCP KCTD8 KDF1 KDM4D KDR KEL KHDRBS2 KIAA0319 KIAA1671 KIF12 KIF1A KIF21B KIF26A KIF5C KIRREL2 KLC3 KLHDC7A KLHDC8A KLHDC9 KLHL4 KLK1 KLK10 KLK13 KLK7 KLKB1 KLRG1 KLRG2 KREMEN2 KRTCAP3 KSR2 L1TD1 L3MBTL4 LAD1 LAG3 LAMC3 LARGE2 LCK LCN10 LCP1 LCTL LDHD LDLRAD4 LEFTY1 LEFTY2 LGI2 LGI4 LHFPL4 LHX6 LIN28A LIN28B LINGO1 LINGO2 LIPT2 LMO3 LMTK1 LNX1 LPAR4 LPL LRAT LRFN1 LRGUK LRP2 LRRC3 LRRC4 LRRC8B LRRN1 LRRN2 LRRTM4 LUZP2 M1AP MACC1 MAGEL2 MAL2 MAOB MAP1LC3C MAP3K21 MAP4K1 MAP7D2 MAPK15 MAPK4 MARVELD2 MARVELD3 MAST1 MAT1A MATK MATN4 MCF2L MCF2L2 MDFI MDH1B MED12L MEF2B MEGF10 MEGF11 MERTK METTL27 MFAP3L MGAT3 MGAT4A MGAT4C MLXIPL MMP25 MMP9 MOB3B MPP7 MPPED2 MPZ MPZL2 MPZL3 MRAP2 MRO MSI1 MST1R MT1F MT1G MT1H MTMR7 MTMR8 MUC16 MUC3A MUC4 MYB MYBPC2 MYCL MYCN MYH2 MYL7 MYMX MYO18B MYO3A MYO5B MYO5C MYO7A MYOZ3 MYRFL MYT1 NAALAD2 NALF2 NANOG NANOGP8 NANOS1 NAP1L2 NAP1L3 NCAM1 NCAN NCCRP1 NDRG2 NEB NEBL NECAB2 NEFL NELL2 NFIB NGEF NHLH2 NKAIN1 NKAIN4 NKD1 NKX1-2 NLGN3 NLRP12 NMRK2 NMU NODAL NOS1 NOS2 NOS3 NOVA1 NOVA2 NPAS4 NPHS1 NPR1 NPTX2 NPW NPY1R NPY5R NR3C2 NR5A2 NRARP NRCAM NRG3 NRK NRN1L NRTN NRXN1 NRXN2 NRXN3 NSG1 NSUN7 NT5M NTRK3 NTS NUDT10 NUP210 NUP62CL NUTM1 NXPH3 ODAD3 OGDHL OLFM1 ONECUT2 OPRD1 OPTC OR52A1 OTOG OTUD7A OVOL1 OVOL2 OXER1 P2RX2 P2RY1 PACSIN1 PADI2 PADI3 PAH PAIP2B PAK3 PAK6 PALD1 PAQR9 PARD6A PARD6B PARM1 PCDH1 PCDH11X PCDH19 PCDH8 PCDHA10 PCDHA11 PCDHA12 PCDHA2 PCDHA4 PCDHA7 PCDHAC1 PCDHAC2 PCDHB12 PCDHB13 PCDHB15 PCDHB16 PCDHB4 PCDHB5 PCDHB9 PCLO PCOLCE2 PCSK1 PCSK1N PCSK2 PCYT1B PDCD1 PDE2A PDE4C PDE6B PDE6G PDE9A PDGFB PDLIM3 PDPN PDZD2 PDZD4 PEX5L PGAM2 PGBD5 PHF21B PIEZO2 PIK3AP1 PIK3R5 PINLYP PIP5K1B PIPOX PIWIL2 PKIB PKNOX2 PKP2 PLA2G3 PLA2G7 PLAAT1 PLAAT5 PLBD1 PLCB2 PLCG2 PLCH1 PLD5 PLEKHA7 PLEKHB1 PLEKHG6 PLEKHH1 PLP1 PLPPR3 PLPPR5 PLXDC2 PLXNA4 PMEL PNCK PNMA3 PNMA8C PNMT PNPLA5 POU2AF3 POU2F3 POU3F1 POU5F1B PPARGC1B PPM1E PPM1J PPP1R14A PPP1R16B PPP1R1A PPP1R1B PPP1R1C PPP1R9A PPP2R2B PPP2R2C PPP4R4 PRDM14 PREX2 PRIMA1 PRKCB PRKCG PRKCH PRKCQ PRLR PRMT8 PRODH PROKR1 PROM1 PROM2 PRR15 PRR36 PRR5-ARHGAP8 PRRG2 PRRG3 PRRG4 PRSS16 PRSS50 PRSS8 PTAFR PTCHD1 PTGES3L PTPN5 PTPN6 PTPRD PTPRN2 PTPRT PTPRZ1 PURG PWWP3B PYGM RAB17 RAB25 RAB37 RAB39A RAB39B RAB3C RADX RAI2 RAMP2 RAP1GAP RAPGEF5 RARRES2 RASAL1 RASD2 RASGEF1A RASGEF1B RASGRP1 RASGRP2 RASGRP4 RASIP1 RASL11B RASSF10 RBFOX3 RBM11 RBP1 RBP7 RBPMS2 RDM1 REM2 REPS2 RETREG1 RFLNA RGS16 RGS7BP RHBDL3 RHEBL1 RHOH RHOV RHPN1 RIC3 RIMKLA RIMS3 RIMS4 RIPPLY3 RND1 RNF125 RNF43 RORB RPRM RPS6KL1 RRAGD RTBDN RTN1 RUBCNL RUMY4 RUNDC3A RYR1 RYR2 S1PR5 SACK1B SACK1E SACK1F SALL3 SAMD13 SAMSN1 SAPCD1 SATL1 SBK1 SCAND3 SCG3 SCGB3A2 SCN4A SCNN1A SCNN1G SCUBE1 SDK1 SDK2 SEC14L4 SEC14L5 SEC14L6 SELENOV SEMA3E SEMA3G SEMA5B SEMA6B SERF1A SERPINA5 SERPINB4 SERPINF2 SEZ6 SFN SFRP5 SGSM1 SH2D2A SH2D3A SH2D3C SH3GL3 SHANK2 SHD SHE SHISA2 SHISAL2B SHROOM4 SIX3 SLA SLAIN1 SLC10A4 SLC12A1 SLC12A5 SLC13A5 SLC15A1 SLC15A2 SLC16A10 SLC16A12 SLC16A14 SLC16A9 SLC17A7 SLC18A2 SLC19A3 SLC1A6 SLC22A2 SLC22A3 SLC22A31 SLC24A2 SLC25A18 SLC25A21 SLC25A48 SLC27A2 SLC27A6 SLC2A14 SLC2A4 SLC30A3 SLC34A2 SLC35F1 SLC37A1 SLC44A4 SLC44A5 SLC52A3 SLC5A5 SLC6A11 SLC7A10 SLC7A3 SLC8A2 SLCO4C1 SLCO5A1 SLFN13 SLIT1 SLITRK3 SLITRK4 SLITRK5 SMIM10L2A SMIM10L2B SMIM24 SMPDL3B SNAI3 SNCB SNTG2 SNX10 SOHLH2 SORBS1 SORBS2 SORCS1 SORCS3 SOX10 SOX2 SOX21 SOX3 SOX8 SPIB SPINK5 SPINT1 SPMIP5 SPNS2 SPOCK2 SPSB4 SPTB SPTBN5 SPTSSB SRCIN1 SRRM3 SRRM4 SRSF12 SSC4D SSTR2 ST14 ST6GAL2 ST6GALNAC3 ST6GALNAC5 ST8SIA1 ST8SIA2 STAB1 STAC2 STON2 STOX1 STOX2 STUM STXBP5L SULT1A1 SULT1C2 SULT1C4 SULT4A1 SUSD3 SUSD4 SVOPL SYCE1L SYCP2L SYK SYN2 SYN3 SYNDIG1L SYNE4 SYP SYT12 SYT13 SYT17 SYT2 SYT4 SYT6 SYT9 SYTL1 TAC1 TAC3 TACR3 TACSTD2 TAFA4 TAFA5 TAGLN3 TBC1D30 TBX6 TC2N TCAP TCEAL2 TCERG1L TCF15 TCL1B TDRD12 TDRD5 TENM1 TERT TESC TEX15 TFCP2L1 TFR2 TGFA THBS4 TIAM1 TIE1 TIGD4 TJP3 TLCD3B TLCD4 TLE2 TLL2 TM4SF18 TMC5 TMC6 TMEFF2 TMEM108 TMEM121B TMEM125 TMEM132D TMEM151A TMEM151B TMEM163 TMEM169 TMEM178B TMEM179 TMEM200C TMEM253 TMEM266 TMEM37 TMEM52 TMEM63C TMEM74 TMEM74B TMEM92 TMPRSS2 TMT1B TNFRSF11A TNFRSF8 TNFSF11 TNK1 TNNC1 TNNC2 TNNI3 TNNT2 TOX3 TP73 TPH2 TPPP TRABD2B TRDN TRIL TRIM36 TRIM54 TRIM58 TRIM71 TRIM72 TRIM9 TRIML2 TRPM3 TRPM6 TSGA10 TSPAN12 TSPAN18 TSPAN2 TSPAN33 TSPAN7 TSTD1 TTBK1 TTC22 TTC9 TTLL6 TTYH1 TTYH2 TUBB4A TULP1 TUNAR TVP23A UBXN10 UGT3A1 UGT3A2 UGT8 UNC13A UNC13D UNC5A UNC5C UNC5CL UNC5D UNC79 UPK3B USH1C USH1G USHBP1 USP2 USP43 USP44 UTF1 VAMP8 VANGL2 VASH2 VAV3 VENTX VGF VIL1 VIPR1 VIPR2 VRTN VSIG1 VSNL1 VWA2 VWDE WDR86 WFDC2 WFIKKN1 WIF1 WIPF3 WNK2 WNK3 XK XKR4 XKR7 YBX2 YPEL1 ZBTB8B ZCCHC12 ZDHHC11 ZDHHC15 ZDHHC19 ZDHHC22 ZFP42 ZFP57 ZFR2 ZIC2 ZIC3 ZIC5 ZMAT4 ZNF114 ZNF165 ZNF280B ZNF296 ZNF385B ZNF385C ZNF423 ZNF483 ZNF488 ZNF620 ZNF66 ZNF681 ZNF682 ZNF704 ZNF711 ZNF724 ZNF730 ZNF732 ZNF850 ZNF878 ZNF90 ZSCAN10 ZSCAN31 ZSWIM5
Column: mmc9.csv--external_gene_x
Caption: S9_activatome.csv

Genes (733): ABCA10 ABCA6 ABCA8 ABCA9 ABCC3 ABI3BP ABLIM3 ACKR4 ACSL5 ACSS1 ACVRL1 ADAM12 ADAMTS6 ADAMTSL5 ADCY4 ADGRD1 ADGRL4 ADH1B ADIRF ADRA1D ADRB2 AKAP6 AKR1C2 ALDH1A1 ALDH3B1 ALPK1 ALX3 ALX4 AMZ1 ANKRD34A ANKRD44 ANKRD53 APBA1 APBB1IP APOD APOL1 APOL3 APOL4 APOLD1 AQP1 AQP11 AREG ARHGAP20 ARHGAP24 ARHGAP6 ARHGDIB ARHGEF28 ARID5B ARSL ASB5 ASB9 ASPN ATF7-NPFF ATOH8 AVIL AZIN2 B3GNT8 BBOF1 BCL2L2-PABPN1 BCL3 BCO2 BDKRB1 BDKRB2 BHMT2 BICC1 BIRC3 BMPER BNC1 BST1 BTBD19 C16orf86 C16orf95 C17orf107 C1QTNF1 C1QTNF2 C1QTNF5 C1orf53 C4A C4B C5orf63 C8orf48 CABCOCO1 CALHM5 CAMK1G CAMK2A CAPN3 CARD16 CARD6 CARD9 CASP1 CASP4 CATSPER1 CAVIN2 CBLN3 CBR3 CCDC102B CCDC146 CCDC170 CCDC188 CCDC68 CCDC7 CCDC92 CCDC9B CCL28 CCN3 CCN4 CCR10 CCT6B CD14 CD163L1 CD274 CD34 CD36 CD68 CDC42EP5 CDK15 CDKL3 CDKN2A CDKN2B CDKN2C CDNF CDX1 CES4A CFAP184 CFAP44 CFAP57 CFAP70 CFB CFH CFI CH25H CHRM2 CLCA2 CLCF1 CLEC2B CLEC3B CLIC3 CLIP4 CLUL1 CMKLR2 CNTN3 COL10A1 COL15A1 COMMD3-BMI1 COPZ2 CORIN COX7A1 COXFA4L2 COXFA4L3 CPA4 CPED1 CPM CRPPA CRYAB CRYGS CTF1 CTHRC1 CTSS CUBN CXCL1 CXCL8 CYP2E1 CYS1 DACH1 DCC DCLK2 DCN DEPP1 DIO2 DIRAS3 DKK1 DLK2 DLL4 DLX1 DLX2 DMGDH DMTN DNAH10 DNAI3 DNAI4 DNAJA4 DNAJC22 DPF3 DPYD DUSP10 EBF1 EBF3 ECM1 ECM2 EDN1 EFCAB13 EGFLAM EID3 EMP1 EMX2 ENOX1 EPHA5 EPHB3 EPSTI1 ERAP2 EREG ESM1 EVA1A EVI2A F2RL2 FAIM2 FAM151B FAM161B FAM162B FAM180A FAM187A FAM24B FAP FBLN7 FBXL8 FBXO32 FBXO6 FCMR FCRLA FCRLB FGF1 FGF5 FGF7 FIBIN FILIP1L FLI1 FLT3LG FMN2 FMO5 FMOD FOLR3 FOXC1 FOXC2 FOXD1 FOXE1 FOXF1 FOXF2 FOXL1 FOXP2 FOXQ1 GALNT5 GARIN1A GASK1B GBP1 GBP2 GBP3 GBP4 GCOM1 GDF5 GDF7 GDNF GDPD3 GGACT GGT5 GHR GJC2 GLDN GLIPR1 GLIS1 GLIS3 GLRB GMPR GOLGA8R GPAT2 GPAT3 GPER1 GPR135 GPR155 GPR39 GPR4 GPR68 GPR85 GPRC5A GREM2 GRIN3B GRK4 GSTM5 GYPE H2BC18 H3-7 HAND2 HCLS1 HFE HGF HHAT HIC1 HIVEP3 HLX HOXA1 HOXA10 HOXA11 HOXA13 HOXA3 HOXA5 HOXA7 HOXA9 HOXB13 HOXB2 HOXC10 HOXC11 HOXC13 HOXC4 HOXC6 HOXC9 HOXD10 HOXD11 HOXD13 HOXD9 HPSE2 HR HRH1 HSBP1L1 HSD17B2 HSF4 HSPB2 HSPB3 HSPB6 HSPB7 HTR1B HTR2B IDNK IFI27 IFI44 IFI44L IFIH1 IFIT2 IFIT3 IFNE IGFBP7 IGIP IL13RA2 IL15 IL15RA IL17D IL1B IL1R1 IL21R IL4I1 IL6 IL7 IL7R INHBA INKA1 INMT INPP4B INSYN2B IP6K3 IQCN IRAK2 ISL1 ISL2 ISLR ITGA10 ITGA11 ITGA8 ITGB3 ITGBL1 ITPKA IZUMO4 JHY JOSD2 KAT2B KAZALD1 KCNE4 KCNJ2 KCNJ8 KCNK2 KCNS2 KIAA1755 KIF26B KIRREL3 KISS1 KLF2 KLF9 KLHDC1 KLHL30 KLHL35 KLHL38 KLLN KRABD1 KRT15 KRT17 KRT34 KRT80 KRTAP1-5 KRTAP2-3 LAMB3 LAMB4 LAPTM5 LGALS9 LHX9 LIMS3 LIMS4 LOC102723996 LOC102724334 LOXL4 LRP1B LRRC24 LRRC46 LRRC66 LRRK2 LRRN3 LRRN4CL LTK LUM LURAP1L LY6G5C LY6K LY96 LYST MAB21L1 MAMLD1 MAMSTR MAP3K7CL MAPK11 MATCAP2 MDGA1 MECOM MEF2C MEIS1 MEIS2 MFAP5 MID2 MINAR1 MITF MMP1 MMP3 MMRN2 MOV10L1 MPP4 MR1 MROH8 MSX1 MUC20 MYEOV MYH15 MYLK4 MYO7B MYPN NCKAP5 NCR3LG1 NEK10 NEK11 NFIA NFIX NGF NHLRC4 NIM1K NIPSNAP3B NKX3-1 NNMT NPAS2 NPR3 NR0B1 NR2F1 NR2F2 NR4A2 NR4A3 NRGN NRN1 NTF3 NTNG2 NTRK2 NUPR1 NXNL2 OAS1 OAS2 OASL OLFML1 OMG OPRL1 OSGIN1 OSR1 OSR2 P2RX6 P2RX7 P4HA3 PAG1 PAX3 PAX8 PCDH9 PCDHGA1 PCDHGA12 PCDHGA2 PCDHGA3 PCDHGA4 PCDHGA5 PCDHGA6 PCDHGA7 PCDHGA8 PCDHGA9 PCDHGB3 PCDHGC5 PDCD1LG2 PDE11A PDE1C PDE7B PDE8B PEAR1 PGM5 PHKG1 PIGZ PIH1D2 PITX1 PIWIL4 PLD1 PLD6 PLEK2 PLEKHN1 PLGLB2 PLPP4 PMP22 PNPLA7 PODN PODNL1 POLR2J2 PPARG PPP1R3G PRDM1 PRDM8 PRELP PRKCE PRPH2 PRR16 PRRX1 PRSS3 PSCA PSG1 PSG4 PSG5 PSG9 PSMB9 PSORS1C1 PTCH2 PTCHD4 PTGER1 PTGER3 PTGFR PTGIR PTGS2 PTPRH PTX3 QNG1 RAB27B RAB7B RAB9B RAET1G RAMP1 RARB RARRES1 RBM24 RFX8 RGCC RGS11 RGS20 RGS4 RHOJ RIMBP3 RIN2 RIPK3 RNASE4 RNF227 ROBO4 ROM1 RRAD RSAD2 RSPH9 RSPO2 RTN4RL1 RTP4 RUNX1 RUNX2 RUNX3 S100A2 S100A3 S1PR1 SAMD5 SAMD9 SAMD9L SBSN SCART1 SCO2 SCUBE2 SDSL SEC16B SECTM1 SELPLG SEPTIN1 SERPINB2 SERPINB7 SGCD SGIP1 SGMS2 SH3RF3 SH3TC2 SHANK1 SHC4 SHOX SHOX2 SIM1 SIX1 SLC10A6 SLC14A1 SLC16A4 SLC16A6 SLC1A4 SLC1A7 SLC22A4 SLC23A3 SLC25A34 SLC25A45 SLC2A9 SLC30A4 SLC31A2 SLC38A11 SLC40A1 SLC46A3 SLC6A17 SLC9A9 SLFN11 SLITRK6 SMAD9 SNAI2 SNAP25 SP100 SP140L SPAG1 SPAG8 SPEF2 SPESP1 SPHKAP SQOR SRD5A2 SRGN SRPX2 SSTR1 ST6GALNAC2 STAT4 STING1 SYCP2 SYNC SYNE3 SYTL3 SYTL4 TAPBPL TBC1D3B TBX15 TBX18 TBX19 TBX2 TBX3 TBX4 TBX5 TBXA2R TCAF2 TCEA3 TCIM TCP11L2 TDRD9 TEX29 TFEB TGFB3 THSD1 TICAM1 TICAM2 TLR4 TLR6 TM4SF1 TMEM106A TMEM119 TMEM121 TMEM171 TMEM191B TMEM204 TMEM217 TMEM71 TNFAIP3 TNFRSF14 TNFSF13B TNFSF18 TNFSF4 TRADD TREX1 TRIM55 TRIM7 TRPA1 TSHZ1 TSPAN10 TTC21A TTLL11 TUSC1 TWIST1 TXLNB TYMP UBA7 UBL4B UCN2 ULBP2 UTY VAMP5 VDR VEGFC VIT VMAC VSIR WDR31 WFDC1 WNK4 WNT2B WNT5B XAF1 XDH YAF2 YY2 ZEB1 ZEB2 ZFP3 ZIC4 ZNF365 ZNF439 ZNF441 ZNF467 ZNF487 ZNF491 ZNF503 ZNF540 ZNF575 ZNF596 ZNF662 ZNF703 ZNF736 ZNF774 ZNF804A
Column: mmc8.csv--ensembl
Caption: S8_erasome.csv

Genes (733): ABCA10 ABCA6 ABCA8 ABCA9 ABCC3 ABI3BP ABLIM3 ACKR4 ACSL5 ACSS1 ACTL10 ACVRL1 ADAM12 ADAMTS6 ADAMTSL5 ADCY4 ADGRD1 ADGRL4 ADH1B ADIRF ADRA1D ADRB2 AKAP6 AKR1C2 ALDH1A1 ALDH3B1 ALPK1 ALX3 ALX4 AMZ1 ANKRD34A ANKRD44 ANKRD53 APBA1 APBB1IP APOD APOL1 APOL3 APOL4 APOLD1 AQP1 AQP11 AREG ARHGAP20 ARHGAP24 ARHGAP6 ARHGDIB ARHGEF28 ARID5B ARSL ASB5 ASB9 ASPN ATOH8 AVIL AZIN2 B3GNT8 BBOF1 BCL2L2-PABPN1 BCL3 BCO2 BDKRB1 BDKRB2 BHMT2 BICC1 BIRC3 BMPER BNC1 BST1 BTBD19 C16orf86 C16orf95 C17orf107 C1QTNF1 C1QTNF2 C1QTNF5 C1orf53 C4A C4B C5orf63 C8orf48 CABCOCO1 CALHM5 CAMK1G CAMK2A CAPN3 CARD16 CARD6 CARD9 CASP1 CASP4 CATSPER1 CAVIN2 CBLN3 CBR3 CCDC102B CCDC146 CCDC170 CCDC188 CCDC68 CCDC7 CCDC92 CCDC9B CCL28 CCN4 CCR10 CCT6B CD14 CD163L1 CD274 CD34 CD36 CD68 CDC42EP5 CDK15 CDKL3 CDKN2A CDKN2B CDKN2C CDNF CDX1 CES4A CFAP184 CFAP44 CFAP57 CFAP70 CFB CFH CFI CH25H CHRM2 CLCA2 CLCF1 CLEC2B CLEC3B CLIC3 CLIP4 CLUL1 CMKLR2 CNTN3 COL10A1 COL15A1 COMMD3-BMI1 COPZ2 CORIN COX7A1 COXFA4L2 COXFA4L3 CPA4 CPED1 CPM CRPPA CRYAB CRYGS CRYZL2P-SEC16B CTF1 CTHRC1 CTSS CUBN CXCL1 CXCL8 CYP2E1 CYS1 DACH1 DCC DCLK2 DCN DEPP1 DIO2 DIRAS3 DKK1 DLK2 DLL4 DLX1 DLX2 DMGDH DMTN DNAH10 DNAI3 DNAI4 DNAJA4 DNAJC22 DPF3 DPYD DUSP10 EBF1 EBF3 ECM1 ECM2 EDN1 EFCAB13 EGFLAM EID3 EMP1 EMX2 ENOX1 EPHA5 EPHB3 EPSTI1 ERAP2 EREG ESM1 EVA1A EVI2A F2RL2 FAIM2 FAM151B FAM161B FAM162B FAM180A FAM187A FAM24B FAP FBLN7 FBXL8 FBXO32 FBXO6 FCMR FCRLA FCRLB FGF1 FGF5 FGF7 FIBIN FILIP1L FLI1 FLT3LG FMN2 FMO5 FMOD FOLR3 FOXC1 FOXC2 FOXD1 FOXE1 FOXF1 FOXF2 FOXL1 FOXP2 FOXQ1 GALNT5 GARIN1A GASK1B GBP1 GBP2 GBP3 GBP4 GCOM1 GDF5 GDF7 GDNF GDPD3 GGACT GGT5 GHR GJC2 GLDN GLIPR1 GLIS1 GLIS3 GLRB GMPR GOLGA8R GPAT2 GPAT3 GPER1 GPR135 GPR155 GPR39 GPR4 GPR68 GPR85 GPRC5A GREM2 GRIN3B GRK4 GSTM5 GYPE H2BC12L H2BC18 HAND2 HCLS1 HFE HGF HHAT HIC1 HIVEP3 HLX HOXA1 HOXA10 HOXA11 HOXA13 HOXA3 HOXA5 HOXA7 HOXA9 HOXB13 HOXB2 HOXC10 HOXC11 HOXC13 HOXC4 HOXC6 HOXC9 HOXD10 HOXD11 HOXD13 HOXD9 HPSE2 HR HRH1 HSBP1L1 HSD17B2 HSF4 HSPB2 HSPB3 HSPB6 HSPB7 HTR1B HTR2B HYDIN IDNK IFI27 IFI44 IFI44L IFIH1 IFIT2 IFIT3 IFNE IGFBP7 IGIP IL13RA2 IL15 IL15RA IL17D IL1B IL1R1 IL21R IL4I1 IL6 IL7 IL7R INHBA INKA1 INMT INPP4B INSYN2B IP6K3 IQCN IRAK2 ISL1 ISL2 ISLR ITGA10 ITGA11 ITGA8 ITGB3 ITGBL1 ITPKA IZUMO4 JHY JOSD2 KAT2B KAZALD1 KCNE4 KCNJ2 KCNJ8 KCNK2 KCNS2 KIAA1755 KIF26B KIRREL3 KISS1 KLF2 KLF9 KLHDC1 KLHL30 KLHL35 KLHL38 KLLN KRABD1 KRT15 KRT17 KRT34 KRT80 KRTAP1-5 KRTAP2-3 LAMB3 LAMB4 LAPTM5 LGALS9 LHX9 LIMS3 LIMS4 LOXL4 LRP1B LRRC24 LRRC46 LRRC66 LRRK2 LRRN3 LRRN4CL LTK LUM LURAP1L LY6G5C LY6K LY96 LYST MAB21L1 MAMLD1 MAMSTR MAP3K7CL MAPK11 MATCAP2 MDGA1 MECOM MEF2C MEIS1 MEIS2 MFAP5 MID2 MINAR1 MITF MMP1 MMP3 MMRN2 MOV10L1 MPP4 MR1 MROH8 MSX1 MUC20 MYEOV MYH15 MYLK4 MYO7B MYPN NCKAP5 NCR3LG1 NEK10 NEK11 NFIA NFIX NGF NHLRC4 NIM1K NIPSNAP3B NKX3-1 NNMT NOX5 NPAS2 NPR3 NR0B1 NR2F1 NR2F2 NR4A2 NR4A3 NRGN NRN1 NTF3 NTNG2 NTRK2 NUPR1 NXNL2 OAS1 OAS2 OASL OLFML1 OMG OPRL1 OSGIN1 OSR1 OSR2 P2RX6 P2RX7 P4HA3 PAG1 PAX3 PAX8 PCDH9 PCDHGA1 PCDHGA12 PCDHGA2 PCDHGA3 PCDHGA4 PCDHGA5 PCDHGA6 PCDHGA7 PCDHGA8 PCDHGA9 PCDHGB3 PCDHGC5 PDCD1LG2 PDE11A PDE1C PDE7B PDE8B PEAR1 PGM5 PHKG1 PIGZ PIH1D2 PITX1 PIWIL4 PLD1 PLD6 PLEK2 PLEKHN1 PLGLB2 PLPP4 PMP22 PNPLA7 PODN PODNL1 POLR2J2 PPARG PPP1R3G PRDM1 PRDM8 PRELP PRKCE PRPH2 PRR16 PRRX1 PRSS3 PSCA PSG1 PSG4 PSG5 PSG9 PSMB9 PSORS1C1 PTCH2 PTCHD4 PTGER1 PTGER3 PTGFR PTGIR PTGS2 PTPRH PTX3 QNG1 RAB27B RAB7B RAB9B RAET1G RAMP1 RARB RARRES1 RBM24 RFX8 RGCC RGS11 RGS20 RGS4 RHOJ RIMBP3 RIN2 RIPK3 RNASE4 RNF227 ROBO4 ROM1 RRAD RSAD2 RSPH9 RSPO2 RTN4RL1 RTP4 RUNX1 RUNX2 RUNX3 S100A2 S100A3 S1PR1 SAMD5 SAMD9 SAMD9L SBSN SCART1 SCO2 SCUBE2 SDSL SEC16B SECTM1 SELPLG SERPINB2 SERPINB7 SGCD SGIP1 SGMS2 SH3RF3 SH3TC2 SHANK1 SHC4 SHOX SHOX2 SIM1 SIX1 SLC10A6 SLC14A1 SLC16A4 SLC16A6 SLC1A4 SLC1A7 SLC22A4 SLC23A3 SLC25A34 SLC25A45 SLC2A9 SLC30A4 SLC31A2 SLC38A11 SLC40A1 SLC46A3 SLC6A17 SLC9A9 SLFN11 SLITRK6 SMAD9 SNAI2 SNAP25 SP100 SP140L SPAG1 SPAG8 SPEF2 SPESP1 SPHKAP SQOR SRD5A2 SRGN SRPX2 SSTR1 ST6GALNAC2 STAT4 STING1 SYCP2 SYNC SYNE3 SYTL3 SYTL4 TAPBPL TAS2R14 TBC1D3B TBX15 TBX18 TBX19 TBX2 TBX3 TBX4 TBX5 TBXA2R TCAF2 TCEA3 TCIM TCP11L2 TDRD9 TEX29 TFEB TGFB3 THSD1 TICAM1 TICAM2 TLR4 TLR6 TM4SF1 TMEM106A TMEM119 TMEM121 TMEM171 TMEM191B TMEM204 TMEM217 TMEM71 TNFAIP3 TNFRSF14 TNFSF13B TNFSF18 TNFSF4 TRADD TREX1 TRIM55 TRIM7 TRPA1 TSHZ1 TSPAN10 TTC21A TTLL11 TUSC1 TWIST1 TXLNB TYMP UBA7 UBL4B UCN2 ULBP2 UTY VAMP5 VDR VEGFC VIT VMAC VSIR WDR31 WFDC1 WNK4 WNT2B WNT5B XAF1 XDH YAF2 YY2 ZEB1 ZEB2 ZFP3 ZIC4 ZNF365 ZNF439 ZNF441 ZNF467 ZNF487 ZNF491 ZNF503 ZNF540 ZNF575 ZNF596 ZNF662 ZNF703 ZNF736 ZNF774 ZNF804A
Column: mmc8.csv--external_gene_x
Caption: S8_erasome.csv

Paper: PMC7260443 (part 1 of 2)
